Source: Rummagene, which extracts columns of genes from supplementary tables. Genes are given as human symbols even where the study used another organism, and not in the table's order.

Genes (101): ACSBG1, ACSL4, ADIRF, AGER, ALOX15, ANGPTL2, APOA1, ARL4D, ARMC3, ATP8B1, BMAL2, BMP3, BPIFC, C6orf118, CCL8, CDH19, CHGA, CHRM4, CLHC1, COL2A1, CORIN, CPVL, CPZ, CRYBB1, CYP4F22, CYP4V2, DCT, DNAH8, ELOVL3, ELOVL6, ENC1, EYA3, EZH2, FABP5, FBLN7, FMOD, FOSL2, GABRR1, GADD45G, GIPC3, GLYATL3, GNRHR, GPLD1, GPR139, GREB1, GRIA2, HECW1, HHLA2, HPCA, HTR1E, HTR2C, JPH4, KIT, KLF10, KLF11, KLKB1, LCP2, LRTM2, MGAT4C, MPPED2, MSMB, NEFH, NGFR, NME4, OR51E1, OTOS, PABIR2, PDK4, PEG10, PENK, PIWIL4, PNLDC1, PRSS12, PRSS35, PTX3, PVALB, RAB26, RASL10B, RET, SCEL, SCN10A, SLC12A1, SLC7A8, SLC8A3, SLCO1C1, SOX14, SPHK1, SPRY3, STAC, STRC, SUV39H2, THBD, TMIE, TNFRSF12A, TRH, TSHB, TYRP1, USP27X, VCAN, VMO1, VWA3A
Column: Data_Sheet_2.xls-Table_S8-Table_S8_The_common_and_unique_differentially_expressed_mRNAs_in_our_study_and_Wood_et_al_2015_Lomet_et_al_2017
Caption: (2015) and Lomet et al. (2017) (6, 7). The detailed information is shown in **Supplementary Table 8**  Click here for additional data file

Genes (29): ACSL4, ANGPTL2, AREG, BPIFC, CEL, CPZ, DCT, ELOVL3, ELOVL6, EYA3, EZH2, GLYATL3, GPLD1, KLF11, KLF4, KLKB1, MCOLN2, MSMB, NGFR, PABIR2, PADI2, PDK4, PROP1, SLC7A8, SLCO1C1, STRC, TNNT3, TSHB, VMO1
Column: Data_Sheet_2.xls-Table_S8-Unnamed_4
Caption: (2015) and Lomet et al. (2017) (6, 7). The detailed information is shown in **Supplementary Table 8**  Click here for additional data file

Genes (197): A4GALT, ABCB5, ABCC4, ACKR4, ADAMTS4, AFAP1L1, AIF1, ALDH3B1, AMER3, ANKRD2, ANKRD55, ANOS1, ARID5A, ARRDC2, BAZ1A, BBLN, BCL3, BCL6, BRS3, C1orf122, CALN1, CCDC190, CCL2, CCN1, CD14, CD163, CD27, CD55, CD80, CDH13, CDH6, CDKN1A, CKM, CLSTN2, CNN1, CNTN5, COL9A2, CSF1, CSF2RB, CX3CL1, CYTH4, DCLK3, DDC, DEPP1, DGAT2, DMRTA1, DPEP2, DSG1, DUSP1, DUSP26, EDN1, EFCAB3, ENTREP2, EXD3, FGF13, FILIP1L, FMO2, FOS, FXYD6, GABRA5, GADD45A, GADD45GIP1, GALNT18, GALP, GAP43, GHRH, GLDN, GMFG, GMNN, GNAL, GNG13, GNG8, H2BC26, HBEGF, HCK, HES5, HORMAD2, HSD17B6, HSPB1, HTR2B, HTR3B, HTR4, ICAM1, IGF2BP3, IKZF4, IL12RB2, IL1A, IL1B, IL2RG, IL4I1, IL4R, IRF1, ISL1, JCHAIN, JUN, KCNJ8, KCTD12, KLK1, LBHD1, LGI2, LRRC52, LRRTM2, LTBR, LYVE1, MCF2L, MCRIP1, MS4A7, MYC, MYH3, MYO15A, MYOCD, MYRF, MZB1, NEMP1, NFIL3, NMUR2, NOX5, NXPH3, OPRK1, OSMR, OTOA, PATL2, PDE1C, PDE6C, PDLIM4, PLAUR, PLEKHO1, PLIN2, PLN, POU2AF1, PPM1F, PRELP, PRIMA1, PRR15, PRSS23, PTGFR, PYCR1, RAMP2, RASD2, RESP18, RHOB, RPRML, RPS13, RUNX1, SAMSN1, SBNO2, SCN7A, SELP, SEMA7A, SEZ6, SFN, SGK1, SHF, SHISA5, SIX1, SLA, SLAMF7, SLC17A6, SLC25A29, SLC32A1, SLC34A2, SLC38A11, SLC6A15, SNCB, SOCS2, SOCS3, SPI1, SST, TACSTD2, TAFA2, TAGLN, TAGLN3, TFAP2C, TH, TIFA, TM4SF1, TMED2, TMEM100, TMEM200A, TMEM204, TMEM250, TNNI3, TOX, TOX3, TRIM29, TSHZ3, TWIST2, TYROBP, UFC1, UGT8, UPK1B, VNN1, XKR8, YBX3, ZFP36, ZFP36L1, ZMYND10
Column: Data_Sheet_2.xls-Table_S8-Unnamed_6
Caption: (2015) and Lomet et al. (2017) (6, 7). The detailed information is shown in **Supplementary Table 8**  Click here for additional data file

Genes (168): ACER2, ACSL4, ADAM15, ADIPOR1, ALKBH7, ANK2, ANKEF1, ARAP3, ARFGAP1, ARL5C, ASPHD2, ATP2C2, AVPI1, AXIN1, B4GALT4, BAD, BBS7, BRD4, C11orf68, CACNB1, CAMK2D, CATSPERD, CBFA2T3, CCDC138, CCDC33, CCHCR1, CCNA2, CEP68, CHD1L, CHML, CHST12, CIITA, CKS1B, CLEC16A, CLIC4, CNOT6L, COMMD9, COPRS, CPA5, CTBS, CYP46A1, DCST1, DENND11, DERL1, DEXI, EFNA4, ELAPOR1, EML1, ENTREP2, EPHX3, EVA1C, EXOSC9, FANCC, FBXL20, FGF1, FLAD1, GALNS, GAS2L1, GJA1, GNG5, GPR137B, GREB1L, GTF2H5, HACD1, HDAC6, HHIPL1, HIF3A, HPS4, IGF2, ISLR, ITPR1, IVNS1ABP, KDM3B, KLF3, KLHL31, KMO, LENEP, LMF2, LPCAT1, LRRC74A, LTBR, LTO1, MC3R, MCC, MCF2L, MFF, MIMS2, MMP17, MRPL1, MTMR14, NBEA, NELFA, NFIA, NKX3-1, NOTCH3, NRF1, NSFL1C, OLFML3, ORAI2, OTUD3, PABPN1L, PBXIP1, PDE3A, PDE4B, PFKFB3, PIK3CD, PLA2G2E, PLEKHG6, PPP2R1A, PPP5C, PRUNE2, PWP1, RAB1A, RBSN, RDH10, REEP2, RHOB, RNF24, RPF1, RUNX3, SACK1A, SCNN1A, SETD5, SEZ6L, SFSWAP, SHC1, SIRPB2, SIX3, SLC16A7, SLC1A4, SLC24A2, SLC2A8, SRA1, STAC2, STAM, STMN2, STRA6, SYNJ1, SYT6, SYTL2, TAF13, TCF19, TH, THBS4, TIFA, TIMM22, TLR1, TLR10, TLR6, TMCO4, TMEM167B, TNFRSF12A, TRAPPC2L, TSHB, TTYH2, TULP4, UPK1B, VEPH1, VEZT, WDR47, WEE2, WFDC1, WNK1, YTHDF1, ZBTB33, ZBTB7B, ZNF219, ZNF239
Column: Data_Sheet_2.xls-Table_S21-Unnamed_13
Caption: (2015) and Lomet et al. (2017) (6, 7). The detailed information is shown in **Supplementary Table 8**  Click here for additional data file

Genes (236): AARS1, ABCF1, ABR, ACSL4, ACSS3, ACTN4, ACTR2, ADIPOR1, ADM, AGTR1, ALKBH3, ALKBH7, ANK2, ANKEF1, ANXA3, AQP11, ARAP3, ARL13B, ASH2L, ATP1B2, ATP2C2, ATP5PD, AVL9, BAD, BCAP29, BRD2, BRI3BP, C11orf68, CACYBP, CAMK2D, CAP2, CATSPER3, CCR6, CDC40, CDCP1, CDH6, CDK5R1, CDK8, CDNF, CDR2L, CEP43, CEP95, CFAP43, CHD1L, CHML, CHST12, CIART, CLDN1, CLDN16, CLEC3A, COLEC12, COPRS, CPA5, CRISPLD2, CTTNBP2, CYP46A1, CYP4V2, CYSLTR2, DAGLB, DCLRE1C, DDC, DDX1, DEK, DENND11, DEPP1, DERL1, DLAT, DLK1, DOCK10, DUSP10, DYDC2, EHF, EIF4G1, ELAPOR1, ELMOD1, ENTPD4, ENTREP2, EVA1C, EXOSC9, FAM13C, FAM171A1, FAM185A, FBXO30, FGF1, FGF12, FLOT1, FLRT3, FTO, GABRQ, GAS2L1, GDI1, GJA1, GPR137B, GPR137C, GPR139, GPR158, GPR31, GRID2IP, GSTA4, H2AZ1, HDAC8, HHIPL1, HID1, HLCS, HMGCLL1, HSD17B10, HSPA14, HTR3A, IFT57, IMP4, ING3, ITPR1, KBTBD2, KCTD2, KDELR2, KDM1B, KDM3B, KLF3, KMO, KNOP1, KRCC1, LARP1, LARP7, LIMA1, LIMK1, LMF2, LPCAT1, LRRC17, LRRC74A, LRRTM3, LSAMP, LTBR, LYST, MAP2K3, MCC, MEST, MIER2, MINAR2, MMP17, MRPL37, MRPL52, MRPS15, MRPS23, MTFR1, NAA20, NBEA, NELFA, NIBAN1, NMT2, NOLC1, NRF1, OLA1, OTUD3, PDAP1, PDE3A, PDE4B, PLEKHG6, PLPP2, PNN, PPIA, PPIE, PPP1R15A, PPP1R9A, PRICKLE2, PRKACB, PRKD1, PRKG1, PSAT1, PSMD2, PWP1, RAC1, RALBP1, RBM4, RBM4B, REEP2, RNF144B, RPL18A, RPP38, RPS29, RPS6KA3, RRP1, RRP12, RSF1, RSPH1, SACK1A, SACM1L, SCN10A, SCNN1A, SCTR, SF3B6, SFSWAP, SGIP1, SH3RF3, SIK2, SIX3, SLC16A7, SLC25A37, SLC2A8, SLC7A6OS, SRA1, STK33, STK38L, SYNJ1, TAF13, TAFA2, TEKT1, TFPI, THRB, THYN1, TKT, TLR1, TLR10, TLR6, TMEM156, TMEM167B, TMEM37, TMEM72, TRIM26, TRIM32, TSHB, TSPAN5, TTBK2, TUBG2, UBFD1, UBR1, VEZT, WASF1, WDR47, WEE2, WFDC1, WWOX, XK, ZFP62, ZMAT2, ZNF219, ZNF22
Column: Data_Sheet_2.xls-Table_S22-Unnamed_13
Caption: (2015) and Lomet et al. (2017) (6, 7). The detailed information is shown in **Supplementary Table 8**  Click here for additional data file

Genes (512): AARS1, AATF, ABCF2, ABHD12, ABR, ACACA, ACER2, ACTC1, ACTL6B, ACTN4, ADAMTS19, ADAP1, ADIPOR1, ADNP2, AFAP1, AFF1, AGR2, AGTR1, AK4, ALDH7A1, ALKBH5, ALKBH7, ANKEF1, ANKRA2, ANKRD16, ANKRD44, ANPEP, ANXA3, APEH, ARAP3, ARF6, ARL13B, ARL4A, ARMH4, ASH2L, ASPH, ATF2, ATP1B2, ATP5PD, B3GNT4, BAD, BBX, BCAP29, BDNF, BLCAP, BMPR1B, BRD10, BRD2, BRD4, BRI3BP, BRMS1, C11orf68, C11orf91, C14orf132, C15orf61, C17orf75, C18orf21, C1orf21, C1orf50, C5orf15, CACNA1A, CAMSAP1, CAP1, CAP2, CARD6, CASP8, CASR, CCDC33, CCDC34, CCDC93, CCNE1, CD40, CD44, CD59, CDH18, CDK8, CDNF, CDR2L, CHD1L, CHID1, CHML, CHMP4C, CHRM3, CLDN19, CLIC4, CLIP1, CLP1, CLTA, CNOT4, CNTN6, COLEC12, COPRS, COPS8, CORIN, CPE, CREG1, CRISPLD2, CRYBB1, CSTA, CTTNBP2, CX3CL1, CYGB, CYP4V2, CYSLTR2, DCAF16, DCLRE1C, DCP1B, DDX23, DEDD2, DERL1, DGCR8, DGKZ, DIABLO, DLAT, DLG2, DLGAP1, DNAJB12, DOCK10, DPH1, DPH7, DPM3, DPYSL4, DRC12, DRC4, DUSP10, EFCAB6, EIF6, ELAPOR1, ELMOD1, ELOB, EMB, ENDOV, ENTREP2, EPHB2, EPHX3, EPS8L1, ERCC8, ESD, ETNK1, EVA1C, EXOSC9, FAAP100, FADS3, FAM184B, FBN1, FBXO3, FERD3L, FGF12, FLOT1, FLYWCH2, FOXO3, FOXP1, FRMD4B, FRS2, FRYL, FTO, FUT4, GABARAP, GABRQ, GAS2L1, GDI1, GFUS, GGT5, GJA1, GJD2, GNA13, GNAS, GNE, GNS, GPALPP1, GPBP1, GPC5, GPR137C, GPR139, GPR173, GPR180, GPRIN3, GPSM2, GPT, GREB1L, GRHPR, GRIK2, GRM3, GSTA4, GUCY2F, HACD1, HAGHL, HDAC6, HDHD5, HDLBP, HELLS, HID1, HM13, HMG20A, HNRNPA3, HSD17B2, HSD3B7, HSPA14, ICAM3, ID1, IFRD2, IFT22, IFT57, IGF2, ILDR2, IMPA1, ING3, INTS12, ISLR, ISOC2, ITPR1, IVNS1ABP, JOSD2, KCMF1, KCNIP4, KCNK12, KCTD2, KIF16B, KIF5B, KIFC2, KIRREL1, KIT, KLHL13, KLHL22, KMO, KPNA1, KRCC1, LARP7, LMAN2, LMF2, LPCAT1, LRCH2, LRRC27, LRRC43, LRRC74A, LRRC8A, LRRN1, LRRTM3, LTBR, LYG2, LYSMD3, LZTFL1, MAGEF1, MAP1S, MAP3K11, MAPK8IP2, MCC, MDK, ME2, MED1, MED19, MFAP1, MICU1, MIER3, MINAR2, MIX23, MMP17, MMP9, MRPL52, MRPS23, MSH2, MSRB2, MTM1, MX2, MYO9A, MYOCD, NAA50, NBEAL2, NCEH1, NCKAP5L, NELFA, NELFB, NFE2L2, NHERF1, NIPBL, NKX3-1, NOTCH3, NPEPL1, NPRL3, NPY, NRBP1, NRF1, NSD1, NUP43, NUP50, OLFM1, OPLAH, ORMDL3, OSBPL7, OST4, OSTF1, OTUD3, OTUD5, P3H1, P4HA1, PABIR1, PAF1, PALMD, PAN3, PCGF1, PCSK1, PCSK6, PDE1A, PDE3A, PDE4B, PDK1, PDLIM4, PHAX, PHF1, PIGQ, PIN4, PINX1, PLEKHG6, PLN, PNN, PNRC1, POLG, POLR3G, POMGNT1, PON2, PPIA, PPIE, PPP1R13B, PPP1R7, PPP1R9A, PPP2R5B, PPP4C, PPP6R1, PQBP1, PREB, PRKCSH, PRKG1, PRMT7, PRPF38A, PRUNE2, PSAT1, PSMB2, PTRH1, PWP1, PYGB, QKI, RAB24, RAB5C, RAB7A, RABEP2, RANBP1, RAVER1, RBM42, RBSN, RDH10, RGS14, RGS2, RGS9, RHOB, RNF111, RNF24, RNF4, RNGTT, RPL8, RPRD2, RSU1, RTF1, RTN4R, SACK1A, SACK1C, SACM1L, SAFB2, SCAF1, SCAF8, SCD5, SCIN, SCN10A, SCNN1A, SCTR, SDS, SEC16A, SEC31A, SERPING1, SF3B6, SFSWAP, SH3GL3, SHF, SHQ1, SIX1, SIX3, SIX4, SLC10A5, SLC12A5, SLC16A7, SLC22A5, SLC24A2, SLC2A8, SLC30A6, SLC35E1, SLC37A3, SLC38A4, SLC4A4, SLC6A12, SLC7A6OS, SLC9A6, SMARCA2, SMARCB1, SMPD3, SNIP1, SNTG1, SNX1, SNX11, SOHLH1, SOX14, SOX2, SP1, SPHK2, SPIDR, SPOPL, SRA1, SRP14, SRP72, SRRM2, SSR3, STAM, STAT3, STK32C, STK39, STRA6, STX16, SUN1, SYNJ1, SYT4, TAF13, TAF1C, TAF3, TAFA2, TANGO2, TAOK2, TBCB, TCAF1, TCEA2, TELO2, TH, THSD7A, TKT, TMBIM6, TMC4, TMEM129, TMEM167B, TMEM266, TMEM269, TMEM37, TMEM86B, TMEM91, TMOD3, TMTC2, TMX2, TOB2, TOPORS, TRAF3IP3, TRAPPC1, TRAPPC3L, TRIM26, TRIM65, TRMT2A, TRPM3, TSHB, TTC29, TTC8, TWF2, TWIST1, TWSG1, TXN, TXNDC16, TXNDC9, UBE2R2, UBXN7, UNC119, UNC13A, UQCC1, UTP15, VEPH1, VMA21, VPS35, VPS41, WDFY3, WDR47, WDR6, WNK1, WWP2, XRCC3, YBX1, YIPF5, YPEL4, ZBTB18, ZBTB20, ZBTB33, ZBTB7A, ZC2HC1B, ZCCHC7, ZDHHC5, ZFAND1, ZFP62, ZMAT2, ZNF18, ZNF2, ZNF207, ZNF219, ZNF335, ZNF507, ZNF536, ZNF583, ZNF677, ZNF746, ZNF852, ZSCAN25
Column: Data_Sheet_2.xls-Table_S23-Unnamed_13
Caption: (2015) and Lomet et al. (2017) (6, 7). The detailed information is shown in **Supplementary Table 8**  Click here for additional data file

Paper: PMC8369575
